Paper: PMC3789763
Gene lists read by software from the paper's tables and supplementary files (Rummagene). Names were converted to human gene symbols, whatever the organism studied; row order is not kept.

Column: pntd.0002478.s013.xls-UP3h-Gene_Targeted
Caption: containing experimentally verified miR interaction information. The list of these targets is provided in **Table S2**  Identification of differentially regulated-miRNA targets. Different lists were generated using miRWalk database using miRNAs identified as differentially up- or down-regulated at 3, 6, 12 and 24 h post-infection in L. major-infected primary human macrophages. Tables indicate the miRNA name, gene name, entrez ID and Pubmed ID experimental validation of their targets.(XLS)  Click here for additional data file
Genes (1234): AARSD1 ABCC1 ABCF2 ABHD10 ABHD11 ACE ACP2 ACTG1 ACVR1B ACVR2A ADAM11 ADAMTS5 ADAR ADGRG1 ADIPOR2 ADM ADPGK ADSS2 AFP AGAP2 AGMAT AGO1 AGO2 AGO4 AGRN AGTR1 AHSA1 AICDA AIFM1 AKAP12 AKAP8 AKT1 ALDH1A1 ALDH7A1 ALG2 ALK ALPL AMACR AMIGO2 ANG ANK1 ANKFY1 ANLN ANP32B ANPEP ANXA2 ANXA6 AP2A1 AP3B1 AP3D1 APC APOBEC3G APOE APP APPBP2 AR ARCN1 ARFIP1 ARFIP2 ARHGDIA ARID1A ARID2 ARID4B ARL10 ARL2 ARL5B ARSF ASH2L ASPRV1 ATAD3B ATAT1 ATF1 ATF2 ATF6 ATG3 ATG9A ATM ATN1 ATP2A2 ATP6V0A1 ATP6V1B2 ATP6V1C1 ATP6V1F ATP8A2 ATRX ATXN1 AURKB B3GALNT1 BACE1 BACH1 BANK1 BAP1 BASP1 BAX BBC3 BBS9 BCKDHB BCL2 BCL2L1 BCL2L11 BCL6 BCL7A BCR BDNF BEST1 BET1 BHLHE22 BIN1 BIRC3 BMP2 BMP4 BMP6 BMP7 BRAF BRCA1 BRCA2 BRD8 BRMS1 BRPF3 C1D C1QBP CA12 CA9 CACNA1C CACNA2D1 CALCOCO2 CAND1 CAP1 CAPG CARHSP1 CBFB CBS CCDC6 CCKBR CCL13 CCL18 CCL2 CCL22 CCL28 CCL5 CCL8 CCN1 CCN2 CCN5 CCNA2 CCNB1 CCND1 CCND2 CCNE1 CCNE2 CCNF CCNG1 CCNT2 CCR4 CCR5 CCR7 CCT4 CD19 CD209 CD33 CD36 CD4 CD40 CD40LG CD44 CD46 CD47 CD68 CD69 CD79A CD80 CD83 CD86 CD8A CDC14A CDC25A CDC25C CDC34 CDC42 CDC6 CDCP1 CDH1 CDH17 CDIPT CDK2 CDK4 CDK5RAP1 CDK5RAP3 CDK6 CDK8 CDKAL1 CDKN1A CDKN1B CDKN1C CDKN2A CDKN2D CDON CEBPA CEBPB CEBPZ CEMIP2 CEP72 CFH CFTR CHAF1A CHAMP1 CHD1 CHEK1 CHFR CHMP2A CHORDC1 CHRD CHST14 CHST3 CIAO2A CIB1 CISH CKAP4 CLCN3 CLDN1 CLEC5A CLN5 CLOCK CLTC CNN3 CNOT9 CNTN3 COIL COL1A1 COL1A2 COL2A1 COL4A1 COL4A2 COL5A3 COMMD9 COMP CORO1A CORO1C COX4I1 COX8A CPEB2 CPEB4 CPNE8 CPOX CREB1 CREBRF CSAD CSF1 CSF1R CSF3 CSK CSNK1A1 CSNK1D CSRP1 CTDSP2 CTLA4 CTNNB1 CTNNBIP1 CTSC CTSD CTSG CUL4B CXCL10 CXCL11 CXCL12 CXCL3 CXCL8 CXCL9 CXCR4 CYB5R3 CYCS CYFIP2 CYLD CYP27B1 CYP51A1 CYP7A1 CYP8B1 DAB2IP DCAF7 DCN DCXR DDIT3 DDIT4L DDT DDX20 DDX6 DECR1 DERL1 DET1 DGCR8 DHH DHX40 DHX57 DICER1 DLK1 DLL1 DMD DMTF1 DNAH8 DNAJB1 DNAJB4 DNAJC19 DNM1L DNMT1 DNMT3B DOCK5 DOCK7 DPP7 DROSHA DSG2 DSP DSPP DST DTD1 DUSP1 DUSP12 DUSP2 DUSP23 DYRK2 E2F1 E2F2 E2F3 EBP ECD EFNB2 EGF EGFL7 EGFR EHMT1 EHMT2 EIF3A EIF4E EIF4E3 EIF4G1 ELF4 ELK3 ELMOD2 ELOVL6 ELOVL7 ENPP6 EP300 EPAS1 EPCAM EPHA2 EPHB2 EPOR ERBB2 ERBB3 ERBB4 ERCC4 ESR1 ESR2 ETS1 EXOSC1 EZH2 F2 FADD FADS1 FADS2 FADS3 FAF1 FAR1 FAS FASN FBXW11 FBXW7 FCER2 FEN1 FERMT2 FGF13 FGF2 FGF23 FGF7 FH FHL5 FLI1 FLT3 FMNL2 FMR1 FN1 FNDC3A FNDC3B FOS FOSB FOSL2 FOXA1 FOXA2 FOXC2 FOXE1 FOXF1 FOXJ3 FOXL1 FOXO1 FOXO3 FOXP3 FRG1 FSTL1 FURIN FXR1 FXR2 FZR1 G6PD GABPA GADD45A GAK GALNT1 GALNT15 GALNT7 GAPDH GATA3 GDF15 GEMIN4 GEMIN5 GEMIN7 GFM1 GFPT1 GHRHR GJA1 GLI1 GLI2 GLI3 GNA13 GNAI2 GNL3L GNPNAT1 GOLGA7 GPAM GPD1 GPD2 GPI GPM6B GPR160 GRIA2 GRM7 GRPEL2 GSK3B GSTM4 GTPBP3 GYPA GYS1 H2AX HACD2 HACD3 HAND2 HARS1 HARS2 HCN2 HDAC4 HDAC9 HEMGN HERC5 HES4 HES5 HEY1 HGF HIF1A HIPK3 HIVEP2 HK1 HLA-A HLA-G HMGA1 HMGA2 HMOX1 HNF1A HNF4A HNRNPA1 HNRNPM HOXA10 HOXA4 HOXA5 HOXA9 HOXB3 HOXB8 HOXD10 HPRT1 HSD17B12 HSDL1 HSPA1A HSPA1B HTR2C HUWE1 HYAL1 HYLS1 ID1 ID3 IDH1 IFIT5 IFNA1 IFNG IFRD1 IFRD2 IGF1 IGF1R IGF2BP1 IGF2R IGFBP5 IGFBP6 IHH IKBKB IKBKE IL10 IL13 IL13RA1 IL17A IL1A IL1B IL2 IL2RA IL3 IL4 IL6 IL6R IL6ST IL7R ILF2 ILF3 ING4 INHBC INHBE INKA2 INPP5D INS IPO4 IQGAP3 IRAK1 IRAK2 IRAK3 IRAK4 IRF1 ITCH ITGA2 ITGA3 ITGB3 ITGB4 JADE1 JAG1 JAG2 JAK1 JAK2 JARID2 JUN JUND KAT2B KCNG1 KCNH8 KCNMA1 KCNN4 KCTD11 KHSRP KIDINS220 KIF23 KIT KITLG KLF13 KLF4 KLF5 KLF6 KLF8 KLK3 KLK8 KMT5A KPNA2 KPNA3 KRAS KRT12 KRT85 LAMA1 LAMC1 LAMC2 LAMP3 LAMTOR3 LAMTOR5 LARP4 LARP6 LATS2 LCLAT1 LCP1 LDOC1 LEF1 LHFPL6 LHX1 LIF LIN28A LIN28B LMNB2 LMTK1 LOX LPL LPP LRP1 LRRC8A LRRC8C LRRK2 LSM1 LTN1 LUZP1 LY6K LYPLA2 MAF MAP1A MAP2 MAP2K4 MAP3K10 MAP3K12 MAP3K2 MAP3K7 MAP3K8 MAPK14 MAPK3 MAPK8 MAPKAPK5 MARCKS MARK2 MAS1 MAT2A MATR3 MAX MBL2 MBNL1 MBNL2 MCL1 MCM2 MCM7 MDM2 MDM4 ME1 MECOM MECP2 MEF2C MEIS1 MEST MET METAP2 MITF MLEC MLH1 MLLT1 MLLT11 MLLT3 MME MMP13 MMP14 MMP8 MMP9 MOSPD2 MOV10 MPDU1 MPI MPL MPZL1 MRC2 MRE11 MRGPRX3 MRM1 MRPL20 MRPS24 MRPS33 MRS2 MRTFA MSH2 MSH3 MSH6 MSI2 MT2A MT4 MTARC1 MTDH MTHFD2 MTOR MTPN MTRR MYB MYBBP1A MYBL2 MYC MYCBP MYCN MYD88 MYLIP MYO10 MYO1E MYOD1 MYOG NAA15 NAAA NAPG NARS1 NAV3 NBN NCAPG NCBP1 NCEH1 NCOA3 NCOA4 NDRG2 NEDD4 NELFCD NELL1 NF2 NFATC1 NFE2 NFE2L1 NFE2L2 NFKB1 NFKBIA NFYC NHERF2 NKIRAS2 NKX2-1 NKX2-3 NLGN3 NLGN4X NLRP3 NME1 NOG NOL3 NOS1 NOS2 NOS3 NOTCH1 NOTCH2 NOVA1 NOX4 NPAT NPC1 NPHS2 NPM1 NPR3 NQO1 NR1I2 NR3C2 NRAS NRGN NRIP1 NRP1 NRXN1 NT5C3A NT5E NTRK1 NTRK2 NTRK3 NUCB1 NUCLEOLIN NUFIP2 NXN OAS1 OASL OCA2 OPRM1 ORC3 OTULINL P2RX7 P4HA2 PA2G4 PAFAH1B2 PAH PAK1 PAK3 PAM PARP8 PAX3 PAX6 PAX7 PCNA PDC PDCD4 PDCD6 PDE3A PDE5A PDGFA PDGFB PDGFRA PDHA2 PDLIM5 PDLIM7 PDPN PEBP1 PEDS1 PEX11B PGC PGM1 PGRMC1 PHC2 PHLDB2 PI3 PICALM PIK3CA PISD PITX2 PIWIL1 PKIA PKN2 PLA2G15 PLAG1 PLAU PLCG1 PLEKHM1 PLK1 PLK2 PLOD3 PLXND1 PMAIP1 PNLIP PODXL POGLUT3 POLA2 POLD1 POLD2 POLD3 POLE3 POLE4 POLR2A POLR2C POLR2K POMC POU1F1 POU2F2 POU3F1 POU4F2 PPARA PPIA PPIB PPIF PPL PPM1D PPP1R7 PPP2R1B PPP2R5C PPP3CA PPP3R1 PPP5C PRAF2 PRAP1 PRDM1 PRIM1 PRKACA PRKAR1A PRKCH PRKCI PRMT5 PROC PROM1 PRPF40A PRRC2A PRSS21 PRTN3 PSAT1 PSD4 PSMA7 PSMB9 PTBP1 PTBP2 PTCHD1 PTEN PTGFRN PTGS1 PTGS2 PTK2 PTP4A1 PTP4A3 PTPA PTPMT1 PTPN13 PTPN14 PTPRF PTPRJ PTPRK PTRH1 PURA PWP1 PXDN PYM1 QKI R3HDM1 RAB22A RAB23 RAB27A RAB27B RAB30 RAB34 RAB40C RAB5C RAB6A RABEPK RAC1 RAD23B RAD51D RAG2 RAI14 RALBP1 RAPGEF5 RARG RARS1 RASGRP3 RASSF1 RB1 RBBP6 RBL2 RBM19 RBMS1 RBPJL RC3H1 RCAN2 RCN2 RCOR1 RDH10 RDX REG3A RELA RELB RET RFT1 RGS2 RHEB RHOA RHOB RHOC RHOD RHOG RIDA RIGI RIT2 RNASEH2A RND3 RNF123 RNF213 RNMT RNPC3 ROCK1 RORA ROS1 RPE RPIA RPP38 RPS14 RPS19 RRBP1 RREB1 RRP8 RTN4 RUNX1 RUNX2 RUNX3 SAA4 SAC3D1 SALL4 SCAF11 SCAMP1 SCAP SCARA3 SCPEP1 SCYL1 SDC1 SDCBP SEC14L2 SEC23A SEC23IP SEC24A SEC62 SELL SEMA6A SERPINE1 SERPINE2 SETD2 SFI1 SFRP1 SFXN1 SH3BGRL3 SH3BP4 SHANK2 SHANK3 SHH SHOC2 SIAH1 SIDT1 SIGMAR1 SIRT1 SKP1 SLC12A1 SLC12A2 SLC12A4 SLC16A3 SLC17A5 SLC1A4 SLC22A3 SLC25A1 SLC25A13 SLC25A22 SLC25A24 SLC25A32 SLC27A4 SLC30A1 SLC35B2 SLC38A1 SLC38A2 SLC38A5 SLC49A4 SLC4A7 SLC52A1 SLC6A3 SLC7A1 SLC7A11 SLC7A5 SLITRK1 SMAD1 SMAD2 SMAD3 SMAD4 SMAD5 SMAD6 SMAD9 SMC1A SMO SMOX SMPD1 SNAI1 SNAI2 SNAI3 SNAP23 SNAP29 SNCA SNF8 SNX15 SNX6 SOAT1 SOCS1 SOCS3 SOCS4 SOD2 SOX13 SOX2 SOX6 SOX9 SP3 SPARC SPCS3 SPI1 SPP1 SPRY2 SPRYD4 SPTLC1 SQSTM1 SRC SREBF1 SRF SRM SRPRA SRPRB SRRT SRSF1 SSNA1 STAT1 STAT3 STAT5A STAT6 STC1 STK24 STK3 STMN1 STRN STX7 SUFU SUGP1 SULT2A1 SYNE1 SYNE2 SYNM SYPL1 TAB2 TAC1 TACSTD2 TAF12 TAF1C TAF9 TAF9B TAL1 TARBP2 TAS2R13 TBCE TBP TBX2 TBX21 TBX3 TCEAL1 TCF19 TCF21 TCF4 TCF7L2 TENM1 TFE3 TFRC TGFB1 TGFB2 TGFB3 TGFBI TGFBR1 TGFBR2 THBS1 THEM4 TIAL1 TICAM2 TIMM8A TIMP2 TIMP3 TLR2 TLR4 TLR5 TM6SF1 TM9SF3 TMCO1 TMED10 TMED2 TMED3 TMED7 TMEM109 TMEM11 TMEM184B TMEM245 TMEM41B TMEM43 TMEM59 TMEM87A TMEM8B TMOD3 TMPRSS11D TMT1A TNF TNFAIP2 TNFRSF10A TNFRSF10B TNFSF10 TNFSF11 TNFSF9 TNPO1 TNRC6A TNRC6B TNRC6C TOMM34 TOP1 TP53 TP53INP1 TP63 TP73 TPM1 TPM2 TPM3 TPPP TPPP3 TRAF6 TRAM1 TRAT1 TREH TRIB3 TRIM17 TRIM27 TRIM32 TRIM67 TRIM69 TRIP13 TRMT1 TRMU TRPS1 TSHZ3 TSPO TTC9C TUBB3 TUT1 TUT4 TWIST1 TWIST2 TXN2 TXNDC12 TXNRD1 TYMS UAP1 UBE2I UBE2J1 UBE2Q1 UBE4A UBL4A UFL1 UGT8 UHRF2 UNC93B1 USF1 USF2 USP1 USP9X UTP15 UTRN VAMP2 VAMP3 VCAM1 VDR VEGFA VKORC1 VPS39 VSNL1 VTI1B WASF3 WDFY1 WDTC1 WEE1 WFS1 WNT1 WNT2 WNT5A WT1 WWOX XAF1 XIAP XPO1 XPO5 XYLT2 YIF1B YY1 ZAP70 ZBTB16 ZBTB18 ZEB1 ZEB2 ZFPM2 ZIC1 ZIC3 ZKSCAN7 ZNF135 ZNF362 ZNF384 ZNF512B ZNF622 ZNF652 ZNF77 ZNRD2

Column: pntd.0002478.s013.xls-UP6h-Gene_Targeted
Genes (226): ACE ACVR2A AGO2 AHSA1 AKT1 AKT1S1 ALAS1 ANKS1B ANXA1 ARHGAP32 ARL2BP BACH1 BAMBI BAX BCL2L2 BDNF BGLAP BIN3 BMAL1 BMP4 BRCA1 BRD2 BRD8 BTG2 CASR CBX5 CCL16 CCL2 CCND1 CCND2 CCT4 CD33 CD38 CD4 CD69 CDKN1A CDKN1B CDKN2A CDKN2B CDKN2D CEBPA CEBPB CEBPZ CELF1 CELF2 CGA CHAMP1 CLOCK CLTC COX8A CREB1 CSF1 CXCL12 CXCL8 DACT3 DCN DDIT3 DDT DDX20 DGCR8 DICER1 DKK1 DLL1 DLX3 DROSHA E2F1 E2F2 E2F3 EGFL7 EP300 EPHB2 EPS15 ERCC4 ERG ESR1 ETS1 EZH2 FABP4 FASN FGFR3 FLT3 FMR1 FOS FOXP3 G6PD GAPDH GEMIN4 GFI1 GLI1 GLRX3 GPX3 GRIA1 GRIN2A GRIN2B GRM3 HBEGF HES1 HIF1A HIF1AN HMGA2 HMOX1 HOXA10 HOXA5 HOXA7 HOXA9 HOXB4 HOXB8 HOXC8 HOXD1 IBSP ICAM1 IFNA1 IGF1 IL1B IL2RA IL6 ITGA5 JAG1 JAK2 JUN KIT KRAS KRT15 KRT16 KRT17 LATS2 LIN28A LMNB1 MAPK3 MCM2 MDH2 MECP2 MID1 MMP9 MTAP MYB MYC NCOA6 NFKB1 NFYC NOS2 NOS3 NOTCH1 NPC1 NPHS2 NPM1 NRAS OPRM1 PAIP2 PAK3 PAX7 PDGFRA PDK4 PDLIM7 PGGT1B PHGDH PLEKHM1 POU4F2 PPARG PPP2R2A PPP6C PRAP1 PRB1 PRKD1 PRODH PTEN PTPA RAC1 RASA1 RB1 RDX RELA RELB REST RFX4 RHOA RIDA RNPC3 ROS1 RPE RPS6KA5 RUNX2 SATB2 SDHB SDHC SELE SELENON SELL SFRP1 SFRP4 SHH SIRT1 SLC25A5 SMO SMOX SOX9 SP7 SPARC STMN1 SYNE1 TBX1 TCF4 TENM1 TERT TGFB1 TGFB2 TIAL1 TIAM1 TIMP2 TLR4 TNF TP53 TP63 TRAF6 TRIM36 TXNL1 UBL4A VAMP2 VSNL1 WASF3 WIF1 WNT5A WT1 ZEB1 ZEB2 ZNRD2

Column: pntd.0002478.s013.xls-UP12h-Gene_Targeted
Genes (223): ABCB9 ACVR1B ACVR2A ADAMTS13 AGO1 AGO2 AKT1 APC ARHGEF1 ATP11C ATXN1 BACE1 BBS9 BCL2 BDNF BNIP3 BRCA1 BRD2 CA9 CCND1 CCR7 CD19 CD276 CD40 CD80 CD83 CD86 CDC42 CDH17 CDK10 CDK4 CDK6 CDKN1B CDKN1C CHD9 CISH CLASP2 COL15A1 COL1A1 COL1A2 COL3A1 COL4A1 COL4A2 COL5A3 COX10 COX4I1 COX4I2 COX8A CPEB2 CRYGC CTNNBIP1 CXCL12 DCT DDAH1 DDX20 DENND6A DICER1 DMPK DNMT1 DNMT3A DNMT3B DUSP2 DUSP9 E2F1 E2F3 EFNA3 EGFR ELK3 EPAS1 ERBB2 ERBB4 FASLG FBN1 FGA FGB FGFRL1 FH FHIT FLT3 FOXJ2 FOXO1 FZD5 GAPDH GATA3 GATA4 GEMIN4 GLI1 GLUL GPD1L HDAC2 HDAC4 HECTD1 HELLS HEY1 HIF1A HMGA1 HMGA2 HNF4A HOXA1 HOXA10 HOXA3 HPRT1 HSPB6 IFNG IKBKB IL4 IMPDH1 ISCU ITLN1 KCTD11 KLK3 KRT12 LAMC1 LONP1 LRRFIP1 MATR3 MCL1 MDGA1 ME1 MEIS1 MIB1 MID1IP1 MNT MRTFA MYBL2 MYC MYOD1 MYORG NAV3 NCAM1 NFYC NIPBL NLGN3 NLGN4X NOS1 NPC1 NPM1 NPTX1 NR1H2 NRXN1 NT5E P4HB PAK1 PAX7 PCK2 PDCD4 PECAM1 PI3 PIK3CA PIM1 PLXNA3 PMP22 PNCK PNLIP POMC PPARA PPIA PPM1D PRB3 PROC PROM1 PSAT1 PTAR1 PTCHD1 PTEN PTPN1 PXMP2 RAD23B RAD52 RAG2 RASSF1 RB1 RDH10 RELA RIT2 RNPC3 ROS1 RRBP1 S100B SCPEP1 SEH1L SERTAD2 SETD2 SH3BP4 SHANK2 SHANK3 SHH SLC11A1 SLC49A4 SMAD3 SMCHD1 SOAT1 SOCS1 SOX9 SPARC SPEN SRF SRSF10 STAT5A STC1 STMN1 SYNE1 TBP TCL1A TET1 TFPI2 TGFB1 TGFB2 TGFB3 TIMM8A TLR4 TNFRSF4 TNFSF10 TNPO1 TP53 TP53I11 TPM1 UBQLN1 VEGFA WWOX ZAP70 ZEB1 ZFP36

Column: pntd.0002478.s013.xls-UP24h-Gene_Targeted
Genes (254): ABCB9 ACVR1B AFP AGO1 AGO2 AHSA1 AKT1 ALAS1 APC ATP11C BACE1 BBS9 BCL2 BCL2L11 BCR BDNF BIRC3 BNIP3 BRCA1 CA9 CCKBR CCN2 CCND1 CCND2 CD40 CD79A CDC25C CDH1 CDH17 CDK10 CDK6 CDKN1B CDKN1C CDKN2A CDON CHD9 CKAP4 CLASP2 COX10 COX4I1 COX4I2 COX8A CPEB2 CREB1 CSNK1A1 CTNNB1 CXCL12 DCT DDAH1 DDX20 DENND6A DGCR8 DHH DICER1 DMPK DNMT1 DNMT3B DROSHA DUSP9 E2F1 E2F3 EFNA3 EGF EGFR ELK3 EPAS1 EPCAM EPHA2 ERBB2 ERBB4 ESR1 ETS2 FASN FBXW11 FBXW7 FGFRL1 FOXA2 FOXC2 FOXE1 FOXF1 FOXJ2 FOXL1 FOXO1 FOXP3 FZR1 G3BP2 GATA3 GEMIN4 GEMIN5 GLI1 GLI2 GLI3 GPD1L GPI GPR160 GRN GSTP1 GTF2IRD1 H2AX HECTD1 HIF1A HLA-E HLA-G HNF1A HNF4A HOXA1 HOXA3 HPRT1 IFNA1 IGF2BP2 IHH IL6 INHBC INHBE ISCU ITLN1 JAG1 JAG2 JUN JUNB KCNMA1 KIT KLF8 KLK3 KNTC1 KRAS KRT12 LIN28A LITAF LONP1 LOX MAP3K10 MAPK8 MARCKS MATR3 MDGA1 MECP2 MED6 MET MIB1 MID1IP1 MITF MNT MTUS1 MYB MYC MYCN MYORG NANOS1 NCAM1 NFKB1 NFYC NHERF2 NIPBL NPC1 NPTX1 NR1H2 NT5E P4HB PAK1 PANK1 PCDH8 PDGFRB PDK4 PECAM1 PI3 PIK3CA PIM1 PLAG1 PLCG1 PNCK PNLIP POMC POU3F1 PPIA PPM1D PRKCH PRMT5 PROC PSAT1 PSMD2 PTAR1 PTEN PTGS2 PTPN1 PTPN13 PTPN14 RAB30 RAB3GAP1 RAD23B RAD52 RAG2 RAPGEF5 RARA RASGRP3 RASSF1 RB1 RBBP6 RBL2 RIT2 RNASEH2A RNPC3 ROS1 RUNX2 RXRA SCAF11 SCPEP1 SEH1L SEMA6A SERTAD2 SETD2 SFRP1 SHH SIRT1 SLC12A1 SLC49A4 SMAD3 SMCHD1 SNAI1 SNAI2 SNAI3 SOX13 STAT5A STMN1 SUFU SULT2A1 TBP TBX2 TCF21 TFRC TGFB1 THY1 TIMM8A TLR3 TLR4 TLR9 TMEM8B TNFSF11 TNPO1 TP53 TP53I11 TP53INP1 TP73 TUT4 TWIST1 TWIST2 UBQLN1 VEGFA WASF3 XAF1 ZEB1 ZEB2 ZFPM2 ZNRD2

Column: pntd.0002478.s013.xls-DOWN3h-Gene_Targeted
Genes (345): ABCC1 ACVR2A AGO1 AGO2 AGO4 AKT1 ALAS1 ALDH1A1 ALG2 AMACR APC ARCN1 ARIH2 ARSF ATN1 ATP6V1B2 ATP8A2 BASP1 BAX BAZ2A BBC3 BCL2 BCL2L1 BCL2L11 BCL2L2 BCL6 BCR BDNF BIRC3 BMP2 BMP5 BNIP3L BRAF BRAP BRCA1 BRCA2 BTRC C5AR1 CACNA1C CAMK2B CBS CCL2 CCN2 CCNA2 CCND1 CCND2 CCNG1 CCR4 CD40LG CD46 CDC25A CDC25C CDC34 CDC42 CDK4 CDK6 CDK9 CDKN1A CDKN2A CDKN2D CEBPA CEBPZ CHAF1A CHAMP1 CISH CKAP4 CLCN3 CLEC5A CNN3 CNTN3 COL1A1 COL4A2 COL5A3 COX8A CREB1 CREBZF CSAD CTNNBIP1 CXCR4 CYCS CYFIP2 CYLD CYP27B1 DCN DDIT4 DDX6 DERL1 DGCR8 DHDDS DICER1 DKK2 DMPK DNMT1 DNMT3B DNTT DROSHA DUSP2 DYRK2 E2F1 E2F2 E2F3 ECD EGFR EIF3A EIF4E EIF4EBP1 EIF4G1 ELAVL2 ELK3 EPHB2 ERBB3 ERG ESR1 ESR2 EXOSC1 FAS FASLG FASN FBLIM1 FBXW7 FGFR3 FLT3 FMR1 FOXA1 FSCN1 FXR1 GALNT1 GJA1 GLI1 GPI GRM7 HAND2 HCN2 HCN4 HDAC4 HK1 HMGA1 HMGA2 HMGXB4 HNF4A HNRNPA1 HNRNPU HOXA1 HOXA10 HOXA3 HOXA7 HOXB1 HOXB3 HOXB4 HOXB8 HOXD1 HOXD10 HOXD4 HSPB6 IDH1 IDH2 IDUA IFNA1 IGF1 IGF2BP1 IL13 IL6 IRAK4 IRF6 ITGA2B ITGB3 JAK2 KCNE1 KCNH2 KCNJ2 KCNQ1 KHSRP KIT KITLG KLF15 KRAS KRT7 LAMP3 LARP4 LBX1 LIN28A LIN28B LRP1B LRRFIP1 LRRK2 LSAMP LSM1 MAFB MAP3K7 MAP3K8 MAPK3 MBL2 MCL1 MECP2 MEF2C MEIS1 MEST MMP14 MMP8 MOV10 MTOR MYBL1 MYC MYCN MYEF2 MYF5 MYF6 MYOD1 MYOG NAGLU NCAPG NCBP1 NCOA3 NCOA4 NELFA NFATC4 NFKB1 NFKBIA NGF NKX2-1 NKX2-3 NOL3 NPAT NPC1 NPM1 NPY NR1I2 NRAS NRIP1 OPRM1 PAK3 PAX3 PAX7 PCNA PDCD4 PDCD6 PDHA2 PDK4 PDXP PGC PGRMC1 PI3 PIK3CA PITX3 PKM PLOD3 POLD3 POLR2A PPARA PPFIBP2 PRDM1 PROC PROM1 PRTN3 PSD4 PTBP1 PTBP2 PTEN PTGS1 PTPRD PYM1 RABEPK RASSF1 RBBP6 RBPJL RDX RELA RET RHOA RHOD RORA RTN4 RUNX1 RUNX2 SAMSN1 SCPEP1 SHH SKP1 SLC27A4 SLC2A4 SLC7A1 SMAD5 SMARCA5 SMO SMOX SOCS1 SOCS4 SOX2 SOX4 SPRY2 SRC SRF SRM SRRT SRSF1 STAT3 SUGP1 SYNE1 TAF1C TARBP2 TBK1 TCF19 TENM1 TGFB1 TGFB3 TGFBI TGFBR1 TGFBR2 THAP2 TIMM8A TIMP3 TLR4 TM9SF3 TNF TNFSF10 TNRC6A TNRC6B TNRC6C TP53 TP63 TP73 TRAT1 TREH TRIM17 TRIM32 TUT1 TUT4 TWIST1 UBE2I UHRF2 USF2 USP25 VDR VKORC1 WEE1 WFS1 WT1 XPO1 ZEB1 ZEB2 ZKSCAN7 ZNF135 ZNF362 ZNF512B ZNRD2

Column: pntd.0002478.s013.xls-DOWN6h-Gene_Targeted
Genes (224): ACE AFP AGO2 AHSA1 AKT1 ALPL AR ARL2 ASPRV1 ATP8A2 ATXN1 BBC3 BCL2 BCL2L11 BCR BDNF BEST1 BMP2 BMPR2 BRAF BRCA1 BRCA2 BRMS1 CCL4 CCL5 CCN2 CCND1 CCND3 CCNE1 CCPG1 CD19 CD4 CD40 CD68 CD79A CDK6 CDKN1A CDKN1B CDKN2A CDKN2C CHST14 CHST3 CNTN3 COL2A1 COX8A CSF1 CSK CXCL12 CXCL8 CYCS CYP19A1 DDX20 DECR1 DICER1 DLL1 DMD DOK4 DROSHA E2F1 E2F3 EDN1 EGFR EGR1 EGR3 EPCAM ERBB2 ERBB4 ESR1 ETS2 EZH2 FAS FASN FGF2 FLT3 FMR1 FOS FOSL2 FOXO1 FPR2 G3BP2 G6PD GEMIN4 GEMIN5 GRN GULP1 HDAC9 HEY1 HGF HIF1A HIPK3 HLA-G HMGA1 HMGA2 HNRNPA1 HOXA5 HSH2D IFNA1 IGF2BP2 IL10 IL17A IL1A IL1B IL2RA IL6 IL6R IL6ST IL7R IRAK1 IRAK2 IRF1 IRF9 ITGA3 JAG1 JAK2 JARID2 JUN JUNB KAT2B KIDINS220 KRAS KRT7 LAMC2 MAP2K1 MAPK1 MAPK3 MAPK8 MAS1 MDM2 MECP2 MED6 MEST MMP13 MMP16 MRTFA MTUS1 MYC MYCN MYLIP MYOD1 NBN NEUROD1 NEUROG3 NF2 NFIB NFKB1 NFKBIA NFYC NKX2-3 NLGN3 NLGN4X NPY NR1I2 NR4A2 NRIP1 NRXN1 PAK3 PCDH8 PDGFA PDGFD PDGFRB PI3 PIK3CA PLAU PMAIP1 POU4F2 PRB1 PRKACA PROM1 PSMD2 PTBP1 PTBP2 PTCH1 PTCHD1 PTEN RAB22A RAB30 RARA RARG RB1 RELA RET RHOC RNASEH2A RNPC3 RUNX2 SALL4 SCD SCPEP1 SDC1 SEC14L2 SETD2 SHANK2 SHANK3 SHH SIDT1 SLC26A3 SMAD3 SOAT1 SOCS1 SOX9 SPINK1 SPP1 SRF SST STAT3 STC1 STMN1 SYNE1 TCEAL1 TFPI2 TGFBR2 TLR4 TNF TNFSF11 TNRC6A TP53 TRAF6 TRIM63 UBL4A VAMP2 VEGFA WDTC1 WEE1 ZNRD2

Column: pntd.0002478.s013.xls-DOWN12h-Gene_Targeted
Genes (837): AARSD1 ABCF2 ABHD10 ABHD11 ABHD5 ACAA2 ACP2 ACTA1 ACTA2 ACTR8 ADAM9 ADAR ADGRG1 ADPGK ADSS2 AGMAT AGO2 AGO4 AGRN AHR AHRR AK2 AKAP8 AKT1 ALAS1 ALDH9A1 AMIGO2 ANKFY1 ANKIB1 ANKRD13B ANKRD27 ANKRD29 ANKRD52 ANP32B ANPEP ANXA2 AP1M2 AP2A1 AP3B1 AP3D1 APC APEX2 ARAF ARCN1 ARF3 ARF4 ARFIP1 ARFIP2 ARHGAP29 ARHGDIA ARHGEF1 ARHGEF18 ARHGEF3 ARID1A ARID2 ARL10 ARL2 ARL5B ARPC1B ASH2L ATAD3B ATG3 ATG9A ATP2A2 ATP6V0A1 ATP6V0E1 ATP6V1B2 ATP6V1C1 ATP6V1F ATRX AURKB AXL B4GALT1 BAZ1A BBC3 BCKDHB BCL2 BCL2L1 BCL2L11 BDNF BET1 BIRC5 BLCAP BLOC1S6 BMP4 BRPF3 BTG3 C1D C1orf56 C9orf78 CA12 CACNA1C CACNA2D1 CALCOCO2 CAND1 CAP1 CAPG CARHSP1 CASP3 CAV1 CBFB CCL13 CCN2 CCND1 CCND2 CCR1 CD164 CD28 CD4 CD46 CD59 CD83 CD8A CDC14B CDC42 CDCA7 CDCA7L CDCP1 CDIPT CDK14 CDK4 CDK5RAP1 CDK5RAP3 CDK6 CDK9 CDKAL1 CDKN1A CEBPA CEBPB CEMIP2 CENPF CEP72 CERS2 CFL2 CHAF1A CHD1 CHMP2A CHORDC1 CHRNA4 CHST11 CHST14 CHSY1 CIAO2A CLCN3 CLDN1 CLDND1 CLN5 CLTC CMTM4 CNN3 CNOT6 CNOT9 COIL COMMD9 CORO1C CPNE3 CPNE8 CPOX CREB1 CREB3L2 CSF1 CSK CSNK1D CSRP1 CTDSP1 CTDSP2 CTNNB1 CTNND1 CTSC CUL4B CXCL12 CXXC4 CYB5R4 CYP1A1 CYP1B1 CYP27A1 CYP51A1 DAND5 DCAF7 DCTD DDX5 DEPDC1 DFFB DGCR8 DHCR24 DHX15 DHX40 DHX57 DICER1 DLL1 DMPK DNAH8 DNAJB1 DNAJB4 DNAJC1 DNAJC19 DNM2 DNMT1 DNMT3B DOCK5 DOCK7 DPM1 DPP7 DROSHA DSG2 DSP DSPP DTD1 DUSP12 DUSP23 DVL2 E2F1 E2F3 ECI2 EGFR EHMT1 EHMT2 EIF4E ELF4 ELK3 ELMOD2 ELOVL1 EML4 ENDOD1 ENPP3 EPB41L4B EYA4 EZH2 F11R F2 FADS1 FADS2 FADS3 FAM13B FAM177A1 FAM81A FAR1 FASLG FBLN2 FCHO2 FERMT2 FGF13 FGF2 FH FHL5 FITM2 FLT3 FMNL2 FNDC3A FNDC3B FOXO3 FOXP1 FRG1 FXR2 FYCO1 G3BP1 G6PD GAK GALNT1 GALNT15 GALNT7 GAPDH GATA4 GBP3 GCA GCFC2 GCH1 GCLC GEM GEMIN7 GFM1 GFPT1 GINM1 GJA1 GLTP GNA13 GNAI2 GNAI3 GNL3L GNPDA2 GNPNAT1 GOLGA7 GPAM GPD2 GPSM2 GRN GRPEL2 GSN GSTM4 GTPBP3 GTPBP8 GYS1 H3-3B H3C1 H3C11 H3C2 H3C3 H3C7 H3C8 HACD2 HACD3 HADH HADHB HAND1 HAND2 HARS1 HARS2 HCN2 HCN4 HDAC2 HDAC4 HEBP2 HERPUD1 HGF HLA-E HMGA1 HMOX1 HNF4A HNRNPM HNRNPU HOXA5 HPS4 HSD17B12 HSDL1 HSPA14 HSPA1A HSPA1B HSPB6 HTATIP2 HYAL1 IDH1 IDH2 IFIT5 IFNA1 IFRD1 IFRD2 IFT52 IGF1 IGF2BP1 IGF2R IKZF1 IL13 IL4 INO80C INPP5F INSIG2 IP6K2 IPO4 IQGAP1 IQGAP3 IRX4 ISY1 ITGA2 ITGA3 ITGAM ITGB1 ITGB4 ITPRID2 JAK2 JARID2 JUN KANK1 KATNA1 KCNE1 KCNJ2 KCNMB1 KCNN4 KCNQ1 KDM1B KIF23 KIF2A KIT KLF4 KLHL12 KLHL42 KLK8 KPNA3 KRT85 LAMC1 LAMP3 LAMTOR3 LAMTOR5 LARP4 LASP1 LATS2 LCLAT1 LCP1 LDLRAP1 LIN7C LITAF LMNB1 LMNB2 LPL LRP1 LRRC1 LRRC8A LRRC8C LRRFIP1 LSAMP LTN1 LUC7L2 LUZP1 LY6K LYPLA2 LZTFL1 MAD2L2 MAN2A1 MAPK14 MAPK1IP1L MARK2 MAT2A MBNL1 MCM7 MDFIC MDM2 MECOM MECP2 MED28 MEF2A MEF2C MET MKRN1 MLLT1 MLLT11 MMD MMP1 MMP9 MOSPD2 MOV10 MPDU1 MPHOSPH9 MPZL1 MRC2 MRGPRX3 MRM1 MRPL20 MRPS24 MRPS33 MRS2 MSI2 MSTN MTARC1 MTHFD2 MTMR12 MTMR6 MTOR MTRR MVD MXD4 MYBL1 MYCN MYEF2 MYF5 MYF6 MYH3 MYH9 MYL3 MYO10 MYO1E MYOD1 MYOG MYOM1 NAA15 NAPG NARS1 NCAPG NCEH1 NECAP2 NEDD4 NEK6 NEK9 NELFA NELFCD NELL1 NETO2 NFIC NFYC NHERF2 NIBAN2 NIN NIPSNAP2 NKX2-3 NME4 NOS1 NOS2 NOS3 NOTCH2 NPM1 NPR3 NPY NRP1 NT5C3A NT5E NUCB1 NUCLEOLIN NUFIP2 NUP58 NXN OAF OAT OCRL OSBPL7 OSBPL8 OTULINL P4HA2 PAFAH1B2 PAPSS2 PARP16 PAX3 PAX7 PBK PCGF5 PDCD4 PDE3A PDK4 PDLIM5 PDLIM7 PEDS1 PEX11B PGM1 PGM2 PGRMC1 PGRMC2 PHC2 PHF19 PHLDB2 PHLPP2 PICALM PIK3CA PISD PKN2 PLEKHB2 PLEKHG2 PLK1 PLOD3 PLP2 PLXND1 PMAIP1 PODXL POGK POGLUT3 POLA2 POLD2 POLE3 POLE4 POLR2C POLR2K POLR3G POU4F2 PPFIBP2 PPIB PPIF PPL PPP1R13L PPP1R7 PPP2R5A PPP2R5C PPP3CA PPP3R1 PPP5C PRAF2 PRC1 PREX1 PRIM1 PRKACA PRKCI PROC PRPF40A PRPH2 PRRC2A PRSS21 PRSS8 PSAT1 PSG1 PTBP1 PTBP2 PTEN PTGFRN PTGS2 PTPA PTPMT1 PTPN12 PTPRD PTPRF PTPRJ PTPRK PTRH1 PTTG1IP PURA PWP1 PXDN PXYLP1 QSER1 RAB11FIP2 RAB23 RAB27A RAB27B RAB30 RAB34 RAB5C RAB6A RABGAP1L RAD23B RAI14 RARG RARS1 RASSF5 RBM19 RBM47 RBMS1 RCAN2 RCN2 RCOR1 RDH10 RELA RET RFT1 RHEB RHOA RHOB RHOD RHOG RHOV RNF138 RNF149 RNF213 RNH1 RNMT RNPEPL1 RPIA RPP38 RRP8 RTN4 RYK RYR2 SAC3D1 SACK1H SALL4 SCAMP1 SCPEP1 SCYL1 SDC4 SDCBP SEC11A SEC23A SEC23IP SEC24A SEC62 SERP1 SERPINB5 SERPINB6 SERPINB9 SERPINE2 SFI1 SFXN1 SH2D4A SH3BGRL3 SH3BP4 SH3PXD2B SHC3 SHOC2 SHTN1 SIGMAR1 SLC12A2 SLC12A4 SLC15A4 SLC16A1 SLC16A3 SLC16A9 SLC17A5 SLC1A4 SLC22A5 SLC25A1 SLC25A13 SLC25A22 SLC25A24 SLC25A30 SLC25A32 SLC30A1 SLC30A7 SLC35F6 SLC38A1 SLC38A2 SLC38A5 SLC44A1 SLC4A7 SLC52A1 SLC60A2 SLC7A1 SLC7A11 SMAD1 SMAD5 SMCO4 SMYD1 SNAI2 SNAP23 SNAP29 SNX15 SNX6 SOX6 SP1 SPCS3 SPDL1 SPRING1 SPRYD4 SPTLC1 SPTLC2 SQSTM1 SREBF1 SRF SRFBP1 SRPRA SRPRB SRSF9 SRXN1 SSNA1 STAT6 STK4 STOM STRAP STRN STX10 STX11 STX2 STX7 SUGP1 SWAP70 SYNE1 SYNE2 SYNGR2 SYPL1 TACSTD2 TAF9B TAGLN TAGLN2 TARBP1 TBATA TBC1D2 TCEAL1 TDP1 TEAD1 TFAP4 TGFBI THBS1 THEM4 TICAM2 TIMP3 TJP2 TLCD3A TLN1 TMBIM1 TMCO1 TMED10 TMED2 TMED3 TMED7 TMEM109 TMEM14A TMEM245 TMEM248 TMEM263 TMEM41B TMEM43 TMEM59 TMEM87A TMEM9B TMT1A TNFAIP1 TNFAIP2 TNFRSF10A TNFRSF10B TNFRSF21 TNFSF9 TNNI3 TNS4 TOM1L1 TOMM34 TP53 TPM1 TPM2 TPM3 TPM4 TRAM1 TRAPPC3 TRIM2 TRIM29 TRIM32 TRIP11 TRIP13 TRMT1 TRMU TSC1 TSC22D4 TSKU TSPAN4 TTC7A TTC8 TTC9C TUBB6 TUSC2 TWIST1 TWIST2 TXN2 TXNDC12 TXNRD1 TYMS UAP1 UBE2J1 UBE4A UBL4A UCP1 UFL1 UGT8 UHMK1 UNC93B1 USP48 USP49 UST UTP15 VAMP2 VAMP3 VPS26A VPS37C VPS39 VTI1B WDFY1 WNT5A WT1 XPO6 YIF1B ZBED3 ZCCHC24 ZHX1 ZNF226 ZNF264 ZNF384 ZNF622

Column: pntd.0002478.s013.xls-DOWN24h-Gene_Targeted
Genes (914): AARSD1 ABCC1 ABCF2 ABHD10 ABHD11 ACOT7 ACP2 ACTG1 ACVR2A ADGRG1 ADIPOR2 ADM ADPGK ADSS2 AFF1 AGER AGMAT AGO1 AGO2 AGO4 AGRN AGTR1 AKAP8 AKR1B1 AKT1 AKT3 ALDH1A1 ALG2 AMACR AMIGO2 ANG ANKFY1 ANLN ANP32B ANPEP ANXA2 AP2A1 AP2M1 AP3B1 AP3D1 APOBEC3G ARCN1 ARFIP1 ARFIP2 ARHGDIA ARID1A ARID2 ARIH2 ARL10 ARL2 ARL5B ARPC5L ARSF ASH2L ATAD3B ATAT1 ATF2 ATF6 ATG3 ATG9A ATN1 ATP2A2 ATP6V0A1 ATP6V1B2 ATP6V1C1 ATP6V1F ATP8A2 ATR ATRX AURKB B3GALNT1 BASP1 BAX BAZ2A BBC3 BCKDHB BCL2 BCL2L1 BCL2L11 BCL6 BCL7A BCR BDNF BET1 BIRC3 BIRC5 BMF BMP5 BMX BNIP3L BRAF BRAP BRCA1 BRCA2 BRPF3 BTG2 BTK C1D C1QBP C5AR1 CA12 CACNA2D1 CALCOCO2 CAND1 CAPG CARHSP1 CASP3 CBFB CBS CBX5 CCL13 CCL2 CCN5 CCNA2 CCND1 CCND2 CCND3 CCNE1 CCNE2 CCNF CCNG1 CCNT2 CCR4 CCR5 CCT4 CD28 CD2AP CD36 CD4 CD40LG CD44 CD46 CD70 CD8A CDC14A CDC25A CDC25C CDC34 CDC42 CDCP1 CDIPT CDK2 CDK4 CDK5RAP1 CDK5RAP3 CDK6 CDKAL1 CDKN1A CDKN1B CDKN1C CDKN2A CDKN2D CEBPA CEBPB CEBPZ CEMIP2 CEP72 CHAF1A CHAMP1 CHD1 CHD4 CHEK1 CHMP2A CHORDC1 CIAO2A CIB1 CISH CKAP4 CLCN3 CLDN1 CLEC5A CLN5 CNN3 CNOT9 CNTN3 COIL COL1A1 COL4A2 COL5A3 COMMD9 CORO1A CORO1C COX8A CPNE8 CPOX CREB1 CREBRF CREBZF CRK CSAD CSF1R CSK CSNK1D CSRP1 CTNNB1 CTNNBIP1 CTSC CUL2 CUL4B CXCL12 CXCR4 CYCS CYFIP2 CYLD CYP27B1 CYP2A6 CYP2E1 CYP51A1 DAP DCAF7 DCN DCTN6 DDIT3 DDIT4 DDX20 DDX5 DDX6 DERL1 DGCR8 DHDDS DHX40 DHX57 DICER1 DKK2 DMTF1 DNAJB1 DNAJB4 DNAJC19 DNMT1 DNMT3B DOCK5 DOCK7 DPP7 DROSHA DSG2 DSP DSPP DTD1 DUSP12 DUSP2 DUSP23 DYRK2 E2F1 E2F2 E2F3 ECD EGF EGFL7 EGFR EHMT1 EHMT2 EIF3A EIF4E EIF4EBP1 EIF4G1 ELANE ELF4 ELK3 ELMOD2 EPHB2 EPOR ERBB2 ERBB3 ERCC4 ERF ERG ESR1 ESR2 ESRRG ETS1 ETS2 EXOSC1 EZH2 F2 FABP4 FADS1 FADS2 FADS3 FAR1 FAS FASN FBXW11 FBXW7 FERMT2 FES FGF13 FGF2 FGFR1 FGFR3 FHL5 FLI1 FLT3 FMNL2 FMR1 FNDC3A FNDC3B FOSB FOXA1 FOXJ2 FOXM1 FOXO3 FRG1 FXR1 FXR2 GAK GALNT1 GALNT15 GALNT7 GATA3 GEMIN4 GEMIN5 GEMIN7 GFM1 GFPT1 GFPT2 GJA1 GLI1 GNA13 GNAI2 GNL3L GNPNAT1 GOLGA7 GPAM GPD1 GPD2 GPI GPR160 GRM7 GRPEL2 GSTM4 GTF2IRD1 GTPBP3 GYPA GYS1 H2AC8 H2AX H2BC3 HACD2 HACD3 HAND2 HARS1 HARS2 HDAC4 HELLS HGF HIF1A HK1 HMGA1 HMGA2 HMGXB4 HMOX1 HNF1A HNF4A HNRNPA1 HNRNPD HNRNPM HOXA1 HOXA10 HOXA4 HOXA9 HOXB5 HOXD10 HPS1 HSD17B12 HSDL1 HSF1 HSPA1A HSPA1B HYAL1 ICAM1 IDH1 IFIT5 IFNA1 IFNG IFRD1 IFRD2 IGF1 IGF1R IGF2BP1 IGF2R IL13 IL1A IL1B IL6 IMPDH1 INPPL1 IPO4 IQGAP3 IRAK1 IRAK4 IRF6 IRS1 IRS2 ITGA2 ITGA2B ITGAL ITGB3 ITGB4 ITPR1 JAG1 JAK1 JAK2 JAK3 JUN KCNH8 KCNN4 KDR KHSRP KIF23 KIT KITLG KLF4 KLF5 KLK8 KMT2A KMT5A KPNA3 KRAS KRT85 LAMC1 LAMC2 LAMP3 LAMTOR3 LAMTOR5 LARP4 LATS2 LCLAT1 LCP1 LEF1 LGALS3 LIN28A LIN28B LMNB2 LPL LPP LRP1 LRP1B LRRC8A LRRC8C LRRK2 LSM1 LTN1 LUZP1 LY6K LYPLA2 MAEL MAFB MAP2K1 MAP3K8 MAPK14 MAPK3 MAPK8 MAPK9 MAS1 MAT2A MBD4 MBL2 MBNL1 MCL1 MCM2 MDH2 MDM2 MECP2 MED1 MEF2C MEIS1 MEOX2 MERTK MEST MET MLEC MLLT1 MLLT11 MMP14 MMP8 MOCOS MOSPD2 MOV10 MPDU1 MPL MPZL1 MRC2 MRGPRX3 MRM1 MRPL20 MRPS24 MRPS33 MRS2 MSI2 MTARC1 MTHFD2 MTOR MTPN MTRR MUC1 MYB MYBL1 MYC MYCN MYO10 MYO1E NAA15 NAAA NAPG NARS1 NBN NCAPG NCBP1 NCEH1 NCOA3 NCOA4 NCOA6 NEDD4 NELL1 NF2 NFE2L1 NFE2L2 NFIB NFKB1 NFKBIA NFYC NGF NHERF2 NIT1 NKX2-1 NKX2-3 NOL3 NOTCH1 NOTCH2 NPAT NPC1 NPM1 NPNT NPR3 NR1I2 NRAS NRIP1 NRP1 NT5C3A NT5E NUCB1 NUCLEOLIN NUFIP2 NXN OCA2 ODC1 OPRM1 OTULINL P4HA2 PAFAH1B2 PAK1 PAK3 PAM PARP1 PARP8 PAX7 PDC PDCD4 PDCD6 PDE3A PDGFA PDGFB PDGFD PDGFRA PDHA2 PDLIM5 PDLIM7 PDXP PECAM1 PEDS1 PEX11B PGC PGM1 PGR PGRMC1 PHC2 PHLDB2 PI3 PIAS1 PICALM PIK3CA PIK3R2 PISD PKN2 PLAC1 PLAG1 PLK1 PLK2 PLOD3 PLXND1 PNPT1 PODXL POGLUT3 POLA2 POLD2 POLD3 POLE3 POLE4 POLR2A POLR2C POU2F2 PPARA PPARG PPARGC1B PPIB PPIF PPIG PPL PPP1R7 PPP2R5C PPP3CA PPP3R1 PPP5C PRAF2 PRDM1 PRIM1 PRKAR1A PRKCH PRKCI PROM1 PRPF40A PRRC2A PRSS21 PRTN3 PSAT1 PSD4 PSMD9 PTBP1 PTBP2 PTEN PTGFRN PTGS1 PTGS2 PTPA PTPMT1 PTPRD PTPRF PTPRJ PTPRK PTPRN2 PTRH1 PUM1 PURA PWP1 PXDN PYM1 RAB22A RAB23 RAB27B RAB30 RAB34 RAB5C RAB6A RABEPK RAD23B RAF1 RAI14 RARA RARS1 RASA1 RASGRP3 RASSF1 RBBP6 RBM19 RBMS1 RBPJL RCAN2 RCN2 RCOR1 RDH10 RDX RECK RELB RET RFT1 RGS3 RHEB RHOB RHOC RHOG RNF123 RNF213 RNMT RORA ROS1 RPE RPIA RPP38 RRP8 RTN4 RUNX1 RUNX1T1 RXRA SAC3D1 SAMSN1 SCAMP1 SCPEP1 SCYL1 SDC1 SDCBP SEC23A SEC23IP SEC24A SEC62 SERPINE1 SERPINE2 SETD2 SFI1 SFXN1 SH3BGRL3 SH3BP4 SHH SHOC2 SIAH1 SIGMAR1 SKP1 SKP2 SLC11A1 SLC12A2 SLC12A4 SLC16A3 SLC1A4 SLC25A1 SLC25A13 SLC25A22 SLC25A24 SLC25A32 SLC27A4 SLC30A1 SLC38A1 SLC38A2 SLC38A5 SLC3A2 SLC45A3 SLC4A7 SLC52A1 SLC7A1 SLC7A11 SMAD1 SMAD3 SMARCA5 SMARCD1 SMC1A SMO SMOX SNAI2 SNAP23 SNAP29 SNCA SNX15 SNX6 SOAT1 SOCS1 SOCS4 SOX2 SOX4 SP3 SPCS3 SPI1 SPINK1 SPRED1 SPRY2 SPRYD4 SPTLC1 SQSTM1 SRC SRM SRPRA SRPRB SRRT SRSF1 SRY SSNA1 STAT1 STAT2 STAT3 STAT5A STK24 STK3 STMN1 STRN STX7 STYK1 SUFU SUGP1 SULT2A1 SYK SYNE1 SYNE2 SYNGAP1 SYPL1 TACSTD2 TAF10 TAF1C TAF9 TAF9B TARBP2 TBK1 TCF19 TEK TENM1 TFRC TGFB1 TGFB3 TGFBR1 TGFBR2 THAP2 THBS1 THEM4 THRB TIAL1 TICAM2 TIMP2 TIMP3 TLR2 TLR4 TM9SF3 TMCO1 TMED10 TMED2 TMED3 TMED7 TMEM109 TMEM184B TMEM41B TMEM43 TMEM59 TMEM87A TMEM8B TMOD3 TMPRSS2 TMT1A TNC TNF TNFAIP2 TNFRSF10A TNFRSF10B TNFSF10 TNFSF9 TNK2 TNRC6A TNRC6B TNRC6C TOB2 TOM1 TOMM34 TP53 TP63 TP73 TPM1 TPM2 TPM3 TPPP3 TRAM1 TRAT1 TREH TRIM17 TRIM31 TRIM32 TRIP13 TRMT1 TRMU TTC9C TTF1 TUSC2 TUT1 TUT4 TWIST1 TXN2 TXNDC12 TXNRD1 TYK2 TYMS UAP1 UBASH3A UBE2I UBE2J1 UBE4A UFL1 UGT8 UHRF2 UNC93B1 USF2 USP1 USP25 UTP15 VAMP3 VCAM1 VDR VEGFA VPS39 VSNL1 VTI1B WDFY1 WDTC1 WEE1 WFS1 WNT1 WNT5A WT1 XAF1 XPO1 YIF1B YY1 ZBTB16 ZEB1 ZEB2 ZKSCAN7 ZNF135 ZNF362 ZNF384 ZNF512B ZNF622 ZNRD2

Column: pntd.0002478.s014.xls-UP3h-TF_signalling_component
Caption: the TransmiR database listing experimentally validated TFs that are upstream regulators of miRNA expression (**Table S3**)  Identification of differentially regulated-miRNAs up-stream regulating transcription factors. Different lists were generated using TransmiR database using miRNAs identified as differentially up- or down-regulated at 3, 6, 12 and 24 h post-infection in L. major-infected primary human macrophages. Tables indicate the transcription factor/signaling component, its entrez ID and type of activity on miRNA, miRNA name and Pubmed ID experimental validation of indicated up-stream regulation.(XLS)  Click here for additional data file
Genes (56): AGO2 AKT1 AKT2 AKT3 BCR BMP2 BMP4 BRCA1 BRD2 CEBPA E2F1 E2F3 EGR1 EP300 ESR2 ETS1 FLI1 FOXP3 GATA3 HMGA1 IL1B IL6 IRF1 KAT2B LIN28A LIN28B MYB MYC MYCN NFKB1 NKX2-5 PTEN RELA RUNX2 SIX1 SMAD4 SNAI2 SOX10 SOX9 SPI1 TGFB1 TLR2 TLR4 TLR7 TLR8 TLX1 TLX3 TNF TNFSF12 TP53 TP63 TRIM32 TWIST1 ZBTB16 ZEB1 ZEB2

Column: pntd.0002478.s014.xls-UP6h-TF_signalling_component
Genes (17): BMP2 CCND1 CREB1 E2F1 EGR1 ESR2 ETS2 GNRH1 MYC MYCN NFKB1 NKX2-5 SP1 SPI1 TLX1 TLX3 TNF

Column: pntd.0002478.s014.xls-UP12h-TF_signalling_component
Genes (14): BMP2 CEBPA EGR1 HIF1A HMGA1 IL4 IL6 MYC NFKB1 TGFB1 TNF TWIST1 VHL YY1

Column: pntd.0002478.s014.xls-UP24h-TF_signalling_component
Genes (16): BMP4 EGR1 GATA3 HDAC4 HIF1A IL6 NFKB1 SIX1 SMAD3 SNAI2 TGFB1 TP53 TWIST1 VHL ZEB1 ZEB2

Column: pntd.0002478.s014.xls-DOWN3H-TF_signalling_component
Genes (7): AGO2 LIN28A LIN28B MYC MYOG TNFSF12 TRIM32

Column: pntd.0002478.s014.xls-DOWN6h-TF_signalling_component
Genes (13): BRCA1 E2F1 E2F3 EGR1 EGR3 HMGA1 MYC MYCN NKX2-5 PTEN SPI1 TLX1 TLX3

Column: pntd.0002478.s014.xls-DOWN12h-TF_signalling_component
Genes (5): CEBPA MYF5 MYF6 SNAI2 YY1

Column: pntd.0002478.s014.xls-DOWN24h-TF_signalling_component
Genes (13): AGO2 EGR1 ESR2 FOSL1 FOXP3 HIF1A LIN28A LIN28B MYC MYCN MYOD1 NFKB1 TRIM32
